Paper: PMC8220000
Source: Rummagene, which extracts columns of genes from supplementary tables. Genes are given as human symbols even where the study used another organism, and not in the table's order.

Column: main.nxml--Gene_name
Caption: the majority (22 genes; 45%) showing upregulated expression in AML samples (p < 0.05; **Table 2**)  Gene expression of NTAL and its interactors in AML patients and healthy HSC—BloodSpot and GSE30029 datasetsHealthy HSCNTALLAMTOR5LAMTOR1LAMTOR2LAMTOR3LYNCD44HCKINPP5DYESGNG5CHCHD2CD59GNG10NACARGS19RFTN1BST2GNG2GNAI3PAG1CSKCOX5BMARCKSRP2SSSCA1TESCGRB2PHBGNG7LGALS9LGALS1ERLIN2FLOT1FLOT2HPCAL1PHB2GNAI2PRNPNDUFA13TMEM43OGDHGNB1SH3KBP1TMEM173PSMD7LRRFIP1TIMM50STOML2NSF
Genes (49): BST2, CD44, CD59, CHCHD2, COX5B, CSK, ERLIN2, FLOT1, FLOT2, GNAI2, GNAI3, GNB1, GNG10, GNG2, GNG5, GNG7, GRB2, HCK, HPCAL1, INPP5D, LAMTOR1, LAMTOR2, LAMTOR3, LAMTOR5, LAT2, LGALS1, LGALS9, LRRFIP1, LYN, MARCKS, NACA, NDUFA13, NSF, OGDH, PAG1, PHB1, PHB2, PRNP, PSMD7, RFTN1, RGS19, RP2, SH3KBP1, STING1, STOML2, TESC, TIMM50, TMEM43, ZNRD2

Column: mmc1.xlsx-supplementary_table_1-Unnamed_8
Caption: Supplemental Table S1
Genes (591): AARS1, ABCE1, ACAT1, ACLY, ACO2, ACSL4, ACTN1, ACTN4, AHCY, AHNAK, AHSA1, AIFM1, AIMP2, AK2, ALB, ALDH9A1, ALDOA, ANP32A, ANPEP, ANXA6, AP2B1, APEH, APRT, ARCN1, ARG1, ARGLU1, ARHGAP1, ARHGAP45, ARPC4, ATAD1, ATIC, ATP1A1, ATP2A2, ATP2B4, ATP5F1A, ATP5F1B, ATP5F1C, ATP5MF, ATP5MG, ATP5PB, ATP6V0A1, ATP6V0A2, ATP6V1A, ATP6V1E1, BASP1, BID, BLMH, BST2, BZW2, C1QBP, CAD, CALR, CAND1, CANX, CAP1, CAPZA1, CAPZB, CARM1, CASP14, CAT, CCAR2, CCT2, CCT3, CCT4, CCT5, CCT6A, CCT7, CCT8, CD44, CD59, CDC37, CDC42, CDK6, CDSN, CFL1, CHCHD3, CLIC1, CLIC4, CLTC, COL1A2, COLGALT1, COMT, COPA, COPB1, COPG1, CORO1A, COX5B, CS, CSE1L, CSK, CTPS1, CYB5R3, CYBRD1, CYRIB, DAD1, DARS1, DCD, DCPS, DDOST, DDX1, DDX3X, DDX46, DHCR7, DHX15, DHX9, DIAPH1, DLAT, DLST, DNAJA2, DNM2, DOCK2, DPP3, DPYSL2, DSC1, DSG1, DSP, DUT, DYNC1H1, ECHS1, EEF1D, EEF1E1, EEF1G, EEF2, EIF3A, EIF3B, EIF3E, EIF3G, EIF3L, EIF3M, EIF5B, ELAVL1, ELMO1, EMD, ENO1, EPRS1, ERAP1, ERLIN2, ESD, ESYT1, ESYT2, ETF1, ETFA, FABP5, FARSB, FASN, FAU, FDFT1, FDPS, FERMT3, FH, FKBP4, FLG2, FLNA, FLOT1, FLOT2, FMNL1, FSCN1, FYN, G6PD, GALK2, GANAB, GAPDH, GCN1, GDI2, GNAI2, GNAI3, GNAS, GNB1, GNB2, GNB4, GNG10, GNG2, GNG5, GNG7, GNL3, GPI, GPX1, GRB2, GRN, GSDMA, GSN, GSTO1, GSTP1, GTF2I, H4C1, HACD3, HADHA, HADHB, HCK, HEXB, HINT1, HNRNPA2B1, HNRNPA3, HNRNPAB, HNRNPD, HNRNPDL, HNRNPF, HNRNPK, HNRNPL, HNRNPM, HNRNPU, HNRNPUL2, HPRT1, HRNR, HSD17B11, HSD17B4, HSP90AA1, HSP90AB1, HSP90B1, HSPA4, HSPA5, HSPA8, HSPA9, HSPB1, HSPD1, HSPE1, HSPH1, HUWE1, HYOU1, IARS1, IDH1, IDH2, ILF2, ILF3, IMMT, IMPDH2, INPP5D, IPO5, IQGAP1, IQGAP2, JUP, KHSRP, KIF5B, KPLCE, KPNB1, KPRP, KRT1, KRT10, KRT14, KRT16, KRT17, KRT19, KRT2, KRT31, KRT33A, KRT33B, KRT34, KRT5, KRT6A, KRT72, KRT75, KRT77, KRT78, KRT79, KRT80, KRT81, KRT84, KRT85, KRT86, KRT9, KRTAP4-9, LAMP1, LAMTOR1, LAMTOR2, LAMTOR3, LAMTOR5, LARS1, LBR, LCP1, LDHA, LDHB, LETM1, LGALS1, LGALS8, LGALS9, LMAN1, LMAN2, LMNA, LMNB1, LONP1, LRPPRC, LRRC59, LRRFIP1, LUC7L, LUC7L2, LUC7L3, LYN, MACF1, MARCKS, MARCKSL1, MATR3, MCM2, MCM3, MCM4, MCM5, MCM6, MCM7, MDH1, MDH2, MGST3, MLEC, MMS19, MPO, MSN, MT-CO2, MTHFD1, MYH9, MYL6, MYO1F, MYO1G, NAA15, NAP1L1, NAPA, NARS1, NASP, NCAPD2, NCKAP1L, NDUFA13, NDUFB10, NFRKB, NHERF1, NME1, NPEPPS, NPM1, NSF, NT5DC1, NUCLEOLIN, NUDC, OLA1, OPA1, OTUB1, P4HB, PA2G4, PAG1, PAICS, PARK7, PCBP1, PCK2, PCMT1, PCNA, PDCD6IP, PDIA3, PDIA4, PDIA6, PFAS, PFKL, PFKP, PFN1, PGAM1, PGAM5, PGD, PGK1, PGM1, PGRMC1, PGRMC2, PHB1, PHB2, PHGDH, PICALM, PIGS, PIK3CD, PIK3R1, PIP, PKM, PKP1, PLEK, PLIN3, PM20D2, PNP, PPIA, PPIB, PPM1G, PPP2R1A, PPP2R2A, PRDX1, PRDX3, PRDX6, PRKDC, PRNP, PRP4K, PRPF19, PSAT1, PSIP1, PSMA3, PSMA5, PSMB6, PSMC1, PSMC2, PSMC4, PSMC5, PSMC6, PSMD11, PSMD12, PSMD13, PSMD14, PSMD2, PSMD3, PSMD7, PSMD8, PSME1, PSME2, PTBP1, PTDSS1, PTPN6, PUF60, PYCARD, PYGL, RAB10, RAB14, RAB21, RAB27A, RAB35, RAB7A, RACK1, RALY, RAN, RARS1, RBM39, RCC2, RFTN1, RGS19, RHOG, RNH1, RNPEP, RP2, RPL11, RPL12, RPL13, RPL14, RPL15, RPL17, RPL18, RPL18A, RPL19, RPL22, RPL23A, RPL24, RPL27, RPL27A, RPL29, RPL3, RPL31, RPL32, RPL34, RPL35, RPL35A, RPL4, RPL6, RPL7, RPL7A, RPL8, RPL9, RPLP1, RPLP2, RPN1, RPN2, RPS10, RPS11, RPS12, RPS13, RPS14, RPS16, RPS18, RPS19, RPS2, RPS20, RPS23, RPS24, RPS25, RPS3, RPS3A, RPS5, RPS6, RPS7, RPS8, RPS9, RPSA, RTN4, RUVBL1, S100A14, S100A8, S100A9, SACM1L, SART3, SDHA, SERPINB1, SERPINB12, SF3B1, SF3B2, SH3D19, SH3KBP1, SHMT2, SLC16A3, SLC1A5, SLC35B2, SLC3A2, SLC4A7, SLC7A5, SMC2, SMC4, SNAP23, SND1, SNRPD2, SORD, SPCS2, SPCS3, SQOR, SRM, SRSF1, SRSF10, SRSF11, SRSF3, SRSF7, SSB, STING1, STIP1, STK26, STOML2, STT3A, STT3B, SURF4, SYNCRIP, TAGLN2, TALDO1, TAP2, TARDBP, TARS1, TCP1, TECR, TESC, TFRC, TGM3, THRAP3, TIMM50, TKT, TLN1, TMED10, TMEM33, TMEM43, TMPO, TMX1, TNPO1, TOMM70, TPI1, TPP1, TPP2, TRA2A, TRA2B, TRAP1, TRIM21, TRIM28, TSPO, TUBA1B, TUBA4A, TUFM, TWF2, TXN, TXNDC5, U2AF2, UBA1, UGP2, UNC45A, UPF1, USO1, USP24, USP5, VAMP8, VAPA, VARS1, VASP, VCP, VDAC1, VDAC2, VDAC3, VIM, VPS35, XPO1, XPO5, XPO7, XPOT, XRCC5, XRCC6, YARS1, YBX1, YWHAB, YWHAE, YWHAG, YWHAH, YWHAQ, YWHAZ, ZNRD2

Column: mmc1.xlsx-proteinGroups_raw_table-Unnamed_6
Caption: Supplemental Table S1
Genes (821): AARS1, ABCE1, ABRACL, ABRAXAS1, ACAT1, ACLY, ACO2, ACSBG2, ACSL3, ACSL4, ACTN1, ACTN4, ADRM1, ADSL, AHCY, AHNAK, AHSA1, AIFM1, AIMP2, AK2, ALB, ALDH9A1, ALDOA, ALDOC, ALOX12B, ANP32A, ANP32B, ANPEP, ANXA6, AP1G1, AP2B1, APEH, APMAP, APRT, ARCN1, ARF4, ARG1, ARGLU1, ARHGAP1, ARHGAP45, ARHGEF17, ARID4A, ARL1, ARPC2, ARPC4, ATAD1, ATG3, ATIC, ATL3, ATP1A1, ATP1B3, ATP2A2, ATP2B4, ATP5F1A, ATP5F1B, ATP5F1C, ATP5MF, ATP5MG, ATP5MK, ATP5PB, ATP6AP2, ATP6V0A1, ATP6V0A2, ATP6V0D1, ATP6V1A, ATP6V1E1, AURKAIP1, AUTS2, AZGP1, BACH1, BASP1, BID, BLMH, BST2, BZW2, C11orf98, C1QBP, CAD, CALCOCO2, CALML5, CALR, CAND1, CANX, CAP1, CAPG, CAPZA1, CAPZA2, CAPZB, CARM1, CASP14, CASS4, CAT, CCAR2, CCT2, CCT3, CCT4, CCT5, CCT6A, CCT7, CCT8, CD44, CD58, CD59, CDC37, CDC42, CDK6, CDSN, CENPI, CFAP43, CFL1, CHCHD3, CISD1, CLEC2B, CLIC1, CLIC4, CLP1, CLTC, COL1A2, COLGALT1, COMT, COPA, COPB1, COPB2, COPG1, COPS3, COPS4, COPZ1, CORO1A, COX4I1, COX5B, CPSF6, CPT1A, CREBRF, CS, CSE1L, CSK, CTPS1, CTSD, CYB5B, CYB5R3, CYBRD1, CYP8B1, CYRIB, DAAM1, DAD1, DARS1, DAZAP1, DCD, DCPS, DDOST, DDX1, DDX3X, DDX46, DEF6, DHCR7, DHX15, DHX9, DIAPH1, DLAT, DLST, DNAJA2, DNM1L, DNM2, DOCK2, DPP3, DPYSL2, DSC1, DSG1, DSP, DUT, DYNC1H1, EBP, ECHDC1, ECHS1, ECM1, EEF1B2, EEF1D, EEF1E1, EEF1G, EEF2, EFHD2, EHD1, EIF2S1, EIF3A, EIF3B, EIF3D, EIF3E, EIF3G, EIF3L, EIF3M, EIF4E, EIF5B, ELAVL1, ELMO1, EMD, ENO1, EPRS1, ERAP1, ERH, ERLIN1, ERLIN2, ERP29, ESD, ESYT1, ESYT2, ETF1, ETFA, FABP5, FAM107A, FARSA, FARSB, FASN, FASTKD4, FAU, FDFT1, FDPS, FERMT3, FGD6, FH, FIS1, FKBP1A, FKBP4, FLG, FLG2, FLNA, FLOT1, FLOT2, FMNL1, FMO4, FSCN1, FTSJ3, FYN, G6PD, GALK1, GALK2, GANAB, GAPDH, GCN1, GDI2, GEMIN5, GLOD4, GNAI2, GNAI3, GNAQ, GNAS, GNB1, GNB2, GNB4, GNG10, GNG2, GNG5, GNG7, GNL3, GOLT1B, GOT2, GPI, GPX1, GRB2, GRN, GSDMA, GSN, GSTK1, GSTO1, GSTP1, GTF2I, H4C1, HACD3, HADHA, HADHB, HCK, HEBP1, HEXB, HINT1, HK1, HLA-G, HNRNPA0, HNRNPA2B1, HNRNPA3, HNRNPAB, HNRNPD, HNRNPDL, HNRNPF, HNRNPK, HNRNPL, HNRNPM, HNRNPR, HNRNPU, HNRNPUL2, HPRT1, HRG, HRNR, HSD17B11, HSD17B4, HSP90AA1, HSP90AB1, HSP90B1, HSPA4, HSPA5, HSPA8, HSPA9, HSPB1, HSPD1, HSPE1, HSPH1, HUWE1, HVCN1, HYOU1, IARS1, IBTK, IDH1, IDH2, IDH3B, ILF2, ILF3, IMMT, IMPDH2, INPP5D, IPO5, IPO7, IQGAP1, IQGAP2, ITPRIPL1, JUP, KARS1, KATNAL2, KHDRBS1, KHSRP, KIF5B, KLHL17, KPLCE, KPNA4, KPNB1, KPRP, KRT1, KRT10, KRT14, KRT16, KRT17, KRT19, KRT2, KRT31, KRT33A, KRT33B, KRT34, KRT5, KRT6A, KRT72, KRT75, KRT77, KRT78, KRT79, KRT80, KRT81, KRT84, KRT85, KRT86, KRT9, KRTAP11-1, KRTAP3-1, KRTAP3-2, KRTAP3-3, KRTAP4-9, LAMP1, LAMTOR1, LAMTOR2, LAMTOR3, LAMTOR4, LAMTOR5, LARS1, LAT2, LBR, LCP1, LDHA, LDHB, LETM1, LGALS1, LGALS8, LGALS9, LLPH, LMAN1, LMAN2, LMNA, LMNB1, LONP1, LRPPRC, LRRC59, LRRFIP1, LTA4H, LUC7L, LUC7L2, LUC7L3, LYN, MACF1, MARCKS, MARCKSL1, MATR3, MCM2, MCM3, MCM4, MCM5, MCM6, MCM7, MDH1, MDH2, MGST3, MIF, MIS18BP1, MKKS, MLEC, MMS19, MOGS, MPO, MS4A10, MSH6, MSN, MT-ATP6, MT-CO2, MT-ND4, MTCH2, MTHFD1, MTPN, MX2, MYADM, MYH15, MYH9, MYL6, MYO18A, MYO1F, MYO1G, NAA15, NAMPT, NAP1L1, NAPA, NARS1, NASP, NCAPD2, NCAPG, NCKAP1L, NDUFA13, NDUFA9, NDUFB10, NDUFS1, NDUFS8, NDUFV2, NEB, NEGR1, NFRKB, NHERF1, NIN, NME1, NNT, NPEPPS, NPM1, NPRL2, NSDHL, NSF, NT5DC1, NUCLEOLIN, NUDC, OGT, OLA1, OPA1, OSTC, OTUB1, P4HB, PA2G4, PAG1, PAH, PAICS, PARK7, PCBP1, PCK2, PCMT1, PCNA, PDCD6IP, PDHB, PDIA3, PDIA4, PDIA6, PFAS, PFDN5, PFKL, PFKP, PFN1, PGAM1, PGAM5, PGD, PGK1, PGM1, PGM2, PGRMC1, PGRMC2, PHB1, PHB2, PHETA1, PHGDH, PICALM, PIGK, PIGS, PIK3CD, PIK3R1, PIP, PKM, PKP1, PLAUR, PLEK, PLIN3, PLP2, PM20D2, PNP, PPIA, PPIB, PPIH, PPM1G, PPP2R1A, PPP2R2A, PPP6R1, PRAM1, PRDX1, PRDX2, PRDX3, PRDX6, PRKACA, PRKAR1A, PRKCSH, PRKDC, PRNP, PRP4K, PRPF19, PRSS3, PSAT1, PSIP1, PSMA2, PSMA3, PSMA5, PSMA6, PSMB6, PSMC1, PSMC2, PSMC4, PSMC5, PSMC6, PSMD1, PSMD11, PSMD12, PSMD13, PSMD14, PSMD2, PSMD3, PSMD6, PSMD7, PSMD8, PSME1, PSME2, PSMF1, PTBP1, PTDSS1, PTGES3, PTMA, PTPA, PTPN1, PTPN6, PUF60, PYCARD, PYGB, PYGL, RAB10, RAB14, RAB17, RAB21, RAB27A, RAB32, RAB35, RAB5A, RAB7A, RACK1, RALY, RAN, RAP1GDS1, RARS1, RB1, RBM39, RCC2, RDH11, RFTN1, RGS19, RHOG, RNH1, RNPEP, RO60, RP2, RPL11, RPL12, RPL13, RPL14, RPL15, RPL17, RPL18, RPL18A, RPL19, RPL21, RPL22, RPL23, RPL23A, RPL24, RPL27, RPL27A, RPL28, RPL29, RPL3, RPL31, RPL32, RPL34, RPL35, RPL35A, RPL4, RPL6, RPL7, RPL7A, RPL8, RPL9, RPLP1, RPLP2, RPN1, RPN2, RPS10, RPS11, RPS12, RPS13, RPS14, RPS15A, RPS16, RPS17, RPS18, RPS19, RPS2, RPS20, RPS23, RPS24, RPS25, RPS3, RPS3A, RPS5, RPS6, RPS7, RPS8, RPS9, RPSA, RTN4, RUVBL1, RUVBL2, S100A11, S100A14, S100A6, S100A8, S100A9, SACM1L, SAMM50, SART3, SDHA, SEC22B, SEC61B, SERPINB1, SERPINB12, SF3B1, SF3B2, SFXN1, SGTA, SH3D19, SH3KBP1, SHMT2, SLC16A3, SLC1A5, SLC25A11, SLC25A3, SLC27A2, SLC35B2, SLC3A2, SLC4A7, SLC75A1, SLC7A5, SMC2, SMC4, SNAP23, SND1, SNRPD1, SNRPD2, SNRPD3, SORD, SPAG16, SPATA7, SPCS2, SPCS3, SQOR, SRM, SRP68, SRP9, SRPRA, SRRM1, SRRT, SRSF1, SRSF10, SRSF11, SRSF3, SRSF7, SRSF9, SSB, STING1, STIP1, STK10, STK26, STOML2, STT3A, STT3B, SUB1, SUGT1, SURF4, SYK, SYNCRIP, SYNE2, TAGLN2, TALDO1, TAP2, TARDBP, TARS1, TCP1, TECR, TESC, TFRC, TGM1, TGM3, THRAP3, TIMM50, TIPRL, TKT, TLN1, TMC1, TMED10, TMED3, TMED5, TMED9, TMEM109, TMEM14C, TMEM33, TMEM43, TMPO, TMSB10, TMSB4X, TMX1, TNPO1, TOMM20, TOMM22, TOMM40, TOMM6, TOMM70, TP53I11, TPI1, TPP1, TPP2, TPR, TRA2A, TRA2B, TRABD2A, TRAP1, TRIM21, TRIM28, TRIP13, TRPV2, TSN, TSPO, TUBA1B, TUBA4A, TUBAL3, TUBB6, TUFM, TWF2, TXN, TXNDC5, U2AF2, UBA1, UBE2K, UBE2M, UGP2, ULBP1, UNC45A, UPF1, USO1, USP24, USP5, VAMP8, VAPA, VARS1, VASP, VCP, VDAC1, VDAC2, VDAC3, VIM, VKORC1, VKORC1L1, VPS35, VTA1, WDR1, XPO1, XPO5, XPO7, XPOT, XRCC5, XRCC6, YARS1, YBX1, YWHAB, YWHAE, YWHAG, YWHAH, YWHAQ, YWHAZ, ZMPSTE24, ZNF157, ZNRD2, ZNRF2
